Paper: PMC8422968
Gene lists read by software from the paper's tables and supplementary files (Rummagene). Names were converted to human gene symbols, whatever the organism studied; row order is not kept.

Column: v1.xml-Table_4-Serum_Biomarkers
Genes (6): CRP, ESAM, IL6, MMP9, MPO, SERPINE1
